Gene lists read by software from the paper's tables and supplementary files (Rummagene). Names were converted to human gene symbols, whatever the organism studied; row order is not kept.

Genes (9): MTNR1B, GALNT2, ABCA1, LIPC, GCKR, F7, CPN1, ABCG8, CELSR2
Column: gkp823.nxml--Gene
Caption: the plasma levels of ALT and two diabetes associated SNPs in MTNR1B and GCKR (**Table 2**)  SNPs from GWAS studies of liver-mediated traits present in peaksCPN1GALNT2ABCA1F7LIPCMTNR1BABCG8GCKRCELSR2

Paper: PMC2794179
